Gene lists read by software from the paper's tables and supplementary files (Rummagene). Names were converted to human gene symbols, whatever the organism studied; row order is not kept.

Genes (17): ADGRL3, CATSPERG, CPEB1, CUX1, EFCAB6, ESRRG, FAM20A, HLA-DMB, MAGI2, MAML1, MSRB3, PIP4K2A, PWP2, RSPH3, SAMD7, SH3BP4, STARD13
Column: ijms-26-08177.nxml-Table_3-Gene

Genes (14): ASXL3, CATSPERG, COL6A5, CPEB1, EFCAB6, ESRRG, GGT1, NADSYN1, NCAM1, NTN4, PACSIN2, PECAM1, STARD13, TF
Column: ijms-26-08177.nxml-Table_4-Gene

Paper: PMC12427642
